Source: Rummagene, which extracts columns of genes from supplementary tables. Genes are given as human symbols even where the study used another organism, and not in the table's order.

Genes (10): ATP5PF, F10, F11, F12, F2, F3, F5, F7, F8, F9
Column: ao4c08449.nxml-Table_1-pectin_hydrogels

Genes (7): ATP5PF, F10, F11, F2, F3, F5, F7
Column: ao4c08449.nxml-Table_5-pectin_hydrogels

Paper: PMC12059916
